Source: Rummagene, which extracts columns of genes from supplementary tables. Genes are given as human symbols even where the study used another organism, and not in the table's order.

Genes (31): ABL2, ACVR1, ACVR1B, ADORA2A, AKT1, AKT2, AKT3, ALOX12B, AMER1, APC, AR, ARAF, ARFRP1, ARID1A, ARID1B, ARID2, ARID5B, ASXL1, ASXL2, ATM, ATR, ATRX, AURKA, AURKB, AXIN1, AXIN2, B2M, BAP1, BARD1, BBC3, BCL2
Column: 41467_2025_67824_MOESM1_ESM.pdf-3-ABL1

Genes (31): CYLD, CYP17A1, DAXX, DCUN1D1, DDB2, DDR1, DDR2, DICER1, DIS3, DNMT1, DNMT3A, DNMT3B, DOT1L, E2F3, EED, EGFL7, EIF1AX, EP300, EPAS1, EPCAM, EPHA2, EPHA3, EPHA5, EPHA7, EPHB1, EPHB4, ERBB3, ERBB4, ERCC1, ERCC2, ERCC3
Column: 41467_2025_67824_MOESM1_ESM.pdf-3-CXCR4

Genes (33): GRM3, GSK3B, H1-2, H2BC5, H3-3A, H3-3B, H3-5, H3C2, HDAC1, HDAC2, HDAC6, HGF, HNF1A, HRAS, HSD3B1, HSP90AA1, HSP90AB1, ICOSLG, ID3, IDH1, IDH2, IFNGR1, IGF1, IGF1R, IGF2, IGF2R, IKBKE, IKZF1, IL10, IL7R, INHBA, INPP4A, INPP4B
Column: 41467_2025_67824_MOESM1_ESM.pdf-3-GRIN2A

Genes (28): NBN, NCOA3, NCOR1, NF1, NF2, NFE2L2, NFKBIA, NKX2-1, NKX3-1, NOTCH1, NOTCH2, NOTCH3, NOTCH4, NPM1, NRAS, NSD1, NT5C2, NUP93, NUTM1, PAK1, PAK3, PAK5, PARP1, PARP2, PARP3, PAX5, PBRM1, PRKN
Column: 41467_2025_67824_MOESM1_ESM.pdf-3-MYOD1

Genes (32): RICTOR, RIT1, RNF43, RPA1, RPS6KA4, RPS6KB2, RPTOR, RUNX1, RUNX1T1, RYBP, SBDS, SDHA, SDHAF2, SDHB, SDHC, SDHD, SETD2, SF3B1, SGK1, SH2D1A, SHQ1, SLIT2, SLX4, SMAD2, SMAD3, SMAD4, SMARCA4, SMARCB1, SMARCD1, SMO, SNCAIP, SOCS1
Column: 41467_2025_67824_MOESM1_ESM.pdf-3-RHOA

Genes (22): BCL2L11, BCL2L2, BCL6, BCOR, BCORL1, BCR, BIRC2, BLM, BMPR1A, BRD4, BRIP1, BTG1, BTG2, BTK, BUB1B, CALR, CARD11, CASP8, CBFB, CBL, CD22, CD276
Column: 41467_2025_67824_MOESM1_ESM.pdf-4-BCL2L1

Genes (28): ABRAXAS1, ERCC5, ERCC6, ERCC8, ERG, ERRFI1, ESR1, ETV1, ETV5, EXT1, EXT2, EZH2, FANCA, FANCB, FANCC, FANCD2, FANCE, FANCF, FANCG, FANCI, FANCL, FANCM, FAS, FAT1, FBXW7, FGF10, FGF12, TENT5C
Column: 41467_2025_67824_MOESM1_ESM.pdf-4-ERCC4

Genes (29): IRF2, IRF4, IRS1, IRS2, JAK1, JAK2, JAK3, JUN, KAT6A, KDM5A, KDM5C, KDM6A, KEAP1, KEL, KLF4, KLHL6, KMT2A, KMT2C, KMT2D, KRAS, LATS1, LATS2, LMO1, LRP1B, LTK, LYN, LZTR1, MAF, MAGI2
Column: 41467_2025_67824_MOESM1_ESM.pdf-4-INSR

Genes (26): PDCD1LG2, PDK1, PDPK1, PHOX2B, PIK3C2B, PIK3C2G, PIK3C3, PIK3CD, PIK3CG, PIK3R2, PIK3R3, PIM1, PLCG2, PLK2, PMAIP1, PMS1, PMS2, PNRC1, POLD1, POLE, POLH, POT1, PPARG, PPP2R1A, PPP2R2A, PRDM1
Column: 41467_2025_67824_MOESM1_ESM.pdf-4-PDCD1

Genes (29): SOX17, SOX2, SOX9, SPEN, SPOP, SPTA1, SRC, STAG2, STAT3, STAT4, STK11, STK40, SUFU, SUZ12, SYK, TAF1, TBX3, TEK, TERT, TET1, TET2, TGFBR1, TGFBR2, TIPARP, TLR4, TLR7, TLR8, TLR9, TMEM127
Column: 41467_2025_67824_MOESM1_ESM.pdf-4-SOX10

Genes (30): CDH1, CDK12, CDK6, CDK8, CDKN1A, CDKN1B, CDKN1C, CDKN2A, CDKN2B, CDKN2C, CEBPA, CHD2, CHD4, CHEK1, CHEK2, CIC, CREBBP, CRKL, CSF1, CSF1R, CSF2, CSF3, CSF3R, CTCF, CTLA4, CTNNA1, CTNNB1, CUL3, CUL4A, CXCR2
Column: 41467_2025_67824_MOESM1_ESM.pdf-5-CDC73

Genes (27): ADGRA2, FGF4, FGF6, FH, FLCN, FLT1, FLT3, FLT4, FOXA1, FOXL2, FOXP1, FRS2, FUBP1, GABRA6, GATA1, GATA2, GATA3, GATA4, GATA6, GID4, GLI1, GNA11, GNA13, GNAQ, GNAS, GPC3, GREM1
Column: 41467_2025_67824_MOESM1_ESM.pdf-5-FGF3

Genes (25): MAP3K1, MAP3K13, MAPK1, MAX, MCL1, MDC1, MDM4, MED12, MEF2B, MEN1, MERTK, MITF, MKNK1, MLH3, MPL, MRE11, MSH3, MSH6, MST1R, MTAP, MTOR, MUTYH, MYB, MYCL, MYD88
Column: 41467_2025_67824_MOESM1_ESM.pdf-5-MAP2K4

Genes (29): COP1, PRSS1, PRSS8, PTCH1, PTEN, PTK2, PTPN11, PTPRD, PTPRO, PTPRS, PTPRT, QKI, RAC1, RAD21, RAD50, RAD51, RAD51B, RAD51C, RAD51D, RAD52, RAD54B, RAD54L, RANBP2, RARA, RASA1, RB1, RBM10, RECQL4, REL
Column: 41467_2025_67824_MOESM1_ESM.pdf-5-PRKDC

Genes (31): CCN6, NSD2, NSD3, TP53, TP53BP1, TP63, TRAF7, TSC1, TSC2, TSHR, TYRO3, U2AF1, VEGFA, VHL, VTCN1, WAS, WEE1, WRN, WT1, XIAP, XPA, XPC, XPO1, XRCC1, XRCC2, XRCC3, YAP1, YES1, ZBTB2, ZNF217, ZNF703
Column: 41467_2025_67824_MOESM1_ESM.pdf-5-TOP2A

Genes (15): GNAQ, GNAS, HNF1A, HRAS, IDH1, IDH2, JAK2, JAK3, KIT, KRAS, MAP2K1, MAP2K2, MAPK1, MAPK3, MET
Column: 41467_2025_67824_MOESM1_ESM.pdf-6-Unnamed_0

Genes (15): MLH1, MPL, MTOR, MYC, NF1, NFE2L2, NOTCH1, NPM1, NRAS, NTRK1, NTRK3, PDGFRA, PIK3CA, PTEN, PTPN11
Column: 41467_2025_67824_MOESM1_ESM.pdf-6-Unnamed_1

Genes (14): RAF1, RB1, RET, RHEB, RHOA, RIT1, ROS1, SMAD4, SMO, STK11, TERT, TP53, TSC1, VHL
Column: 41467_2025_67824_MOESM1_ESM.pdf-6-Unnamed_2

Genes (9): AR, BRAF, CCND1, CCND2, CCNE1, CDK4, CDK6, EGFR, ERBB2
Column: 41467_2025_67824_MOESM1_ESM.pdf-6-CNAs

Genes (9): FGFR1, FGFR2, KIT, KRAS, MET, MYC, PDGFRA, PIK3CA, RAF1
Column: 41467_2025_67824_MOESM1_ESM.pdf-6-Unnamed_3

Genes (7): ALK, FGFR1, FGFR2, FGFR3, NTRK1, RET, ROS1
Column: 41467_2025_67824_MOESM1_ESM.pdf-6-Fusions

Paper: PMC12852713
